Paper: PMC12519795
Source: Rummagene, which extracts columns of genes from supplementary tables. Genes are given as human symbols even where the study used another organism, and not in the table's order.

Column: 13044_2025_267_MOESM4_ESM.xlsx-TableS3-1-Unnamed_1; 13044_2025_267_MOESM4_ESM.xlsx-TableS3-1-Unnamed_15
Genes (28): ANKRD30A, ANKRD30B, ANKRD36, ANKRD36B, ANKRD36C, AVL9, C14orf39, C8orf34, CACNA2D1, CENPK, COL11A2, DPP10, HORMAD1, LRRIQ3, MARK3, MSH4, NETO1, PDLIM5, PRKACB, PRKN, RB1, RXFP1, SYCP1, TRDN, TSBP1, TTC3, VPS13A, ZNF92

Column: 13044_2025_267_MOESM4_ESM.xlsx-TableS3-2-Unnamed_4
Genes (9): DPP10, HORMAD1, LRRIQ3, MARK3, NETO1, PRKACB, PRKN, TRDN, ZNF92

Column: 13044_2025_267_MOESM4_ESM.xlsx-TableS3-2-Unnamed_31; 13044_2025_267_MOESM4_ESM.xlsx-TableS3-2-Unnamed_37
Genes (8): DPP10, GOLPH3L, LRRIQ3, MARK3, PRKACB, PRKN, TRDN, ZNF92
